Paper: PMC10927126
Gene lists read by software from the paper's tables and supplementary files (Rummagene). Names were converted to human gene symbols, whatever the organism studied; row order is not kept.

Column: pone.0300010.s002.docx-0-Acronym
Genes (7): CARTPT, ENO3, HP, IDUA, KLK15, PIPOX, THPO
